Paper: PMC5785954
Source: Rummagene, which extracts columns of genes from supplementary tables. Genes are given as human symbols even where the study used another organism, and not in the table's order.

Column: 41598_2018_Article_20147.nxml--Code
Caption: were exposed to individual compound (drug) for 2 hours, and in turn, lymph toxin- a**1**  Candidate inhibitors of LT-α1β2- but not TPA-induced NF-κB activityPMMDCHVHFTNSAHDMSPMGTXMCPH
Genes (8): C4B, TFF2, DMPK, LIPH, CASP4, MGAM, PRB1, SLC7A4
